Source: Rummagene, which extracts columns of genes from supplementary tables. Genes are given as human symbols even where the study used another organism, and not in the table's order.

Genes (817): A2M, ABCA1, ABCA6, ABCA8, ABCA9, ABCG1, ABCG2, ABLIM1, ABTB3, ACACB, ACE, ACER2, ACKR3, ACP5, ACSL5, ACSM3, ACSS1, ADA2, ADAM19, ADAMTS12, ADAMTS4, ADAMTS7, ADAMTS9, ADCY4, ADD3, ADGRF5, AFAP1L1, AFAP1L2, AGAP3, AKR1C1, AKR1C3, ALDH2, ALPK3, AMPD3, ANGPT2, ANGPTL2, ANGPTL4, ANK1, ANKRD6, ANO2, APOD, APOL3, APOL4, AQP1, ARHGAP25, ARHGAP26, ARHGAP27, ARHGAP28, ARHGAP42, ARHGEF15, ARHGEF3, ARHGEF37, ARHGEF6, ARL11, ARL4A, ARRB1, ASAH1, ASB9, ASGR1, ASPHD2, ASXL3, ATG9B, ATL1, ATOSA, ATP8A1, AXIN2, B3GNT8, BAALC, BACH2, BAZ2B, BCHE, BCL11A, BCL11B, BCL2L11, BCL6B, BMF, BTG1, BTG2, C14orf132, C1QTNF6, C1S, C1orf54, C20orf204, C2CD4A, C2CD4B, C2orf66, C3AR1, C6orf141, CA8, CABCOCO1, CACFD1, CACNA1A, CALCRL, CALHM2, CAPN11, CAPS, CARD9, CAVIN4, CBX2, CCDC102B, CCDC178, CCDC40, CCDC88C, CCL14, CCL16, CCL23, CCM2L, CCNJ, CCRL2, CD109, CD200, CD36, CD37, CD38, CD40, CD82, CD93, CDA, CDC42EP3, CDH12, CDH13, CDKL1, CDKN1C, CDO1, CEACAM1, CEACAM21, CEL, CELSR1, CEP68, CETP, CFAP96, CFI, CFP, CHRNA1, CHST1, CHST11, CHST15, CHST7, CLDN5, CLDN7, CLEC14A, CLEC2B, CLEC4M, CLIC2, CLSTN3, CLU, CMKLR1, CMTM3, CNTNAP3, COL10A1, COL11A2, COL17A1, COL21A1, COL24A1, COL4A1, CORO2B, CPAMD8, CPM, CPNE5, CPXM1, CRACD, CRACR2B, CREG2, CSF3, CSGALNACT1, CTHRC1, CTSK, CTSS, CUBN, CX3CL1, CXADR, CXCL11, CXCR4, CYB561, CYP4X1, CYRIA, CYYR1, DACH1, DAGLA, DAPK2, DCHS1, DCLK1, DEPP1, DIPK1B, DIPK2B, DLL1, DLL4, DMTN, DNAAF11, DNAAF4, DNAI3, DOC2B, DOCK6, DOCK8, DOK3, DPEP1, DRAXIN, DUSP4, DYNLT5, DYRK1B, DYSF, EBF1, EBI3, EDA, EDNRB, EFCC1, EFNA1, EFNA4, EFNB1, EFNB2, EFNB3, EGLN3, EHD3, ELFN1, ELK3, ELMO1, EMCN, ENPP2, ENTPD1, ENTREP1, EPHB1, EPHB4, EPHX4, ERV3-1, ESR2, EXOC3L1, EXOC3L2, F11R, F2RL2, F2RL3, F3, FABP4, FABP5, FAM110B, FAM110D, FAM124B, FAM167B, FAM174B, FAM229A, FAM78A, FAM89A, FANK1, FAS, FAXDC2, FBN1, FBXL7, FBXO39, FCER1G, FER1L6, FERMT3, FGF16, FILIP1, FLRT2, FLT1, FLT4, FLVCR2, FMNL3, FOLH1, FRMD3, FYN, FZD3, FZD8, GAB1, GABRP, GABRR2, GAL3ST4, GARIN1A, GAS2, GASK1B, GBP2, GBP4, GCNA, GCOM1, GDF3, GDPD5, GIMAP1, GIMAP2, GIMAP4, GIMAP5, GIMAP6, GIMAP7, GIMAP8, GJA1, GJA4, GMFG, GNA14, GNG11, GNG2, GPAT3, GPC2, GPER1, GPR143, GPR160, GPR85, GPRIN3, GRAMD1B, GRAMD2B, GRAP, GRB10, GSN, GUCY1A1, GUCY1A2, GYPC, H2AC6, H2BC5, H3C6, HAPLN3, HAS3, HCN3, HEBP2, HES1, HES2, HEY1, HGF, HIC1, HID1, HLX, HMCN1, HNMT, HOMER3, HS3ST1, HS6ST3, HSPG2, HTR2B, HYAL2, ICAM1, IGFBP4, IL16, IL17RE, IL1A, IL32, IL33, IL3RA, IL4I1, IL6R, INHBB, INKA1, INPP5D, INSR, IRAG1, IRAK2, ITGA10, ITGA11, ITGA8, ITGAX, ITPKB, JAG2, JAK3, JAM2, JCAD, JPH3, JUP, KALRN, KANK3, KCNC3, KCNC4, KCNJ15, KCNJ16, KCNMB4, KCNN1, KCNN3, KCTD12, KCTD15, KDM6B, KDR, KIAA0040, KIAA1217, KIAA1671, KIF19, KIF26A, KIF26B, KIT, KLF13, KLHDC8B, KLHL24, KLHL3, KLHL6, KLRG1, L3MBTL3, LAG3, LAPTM5, LAYN, LBH, LDB2, LDLRAD2, LDLRAD4, LFNG, LGALS3BP, LGALS9, LHX6, LIMCH1, LIMD2, LIMK2, LIMS1, LIN7A, LIPG, LMO2, LMOD3, LNX1, LONRF3, LPAR5, LPAR6, LRATD2, LRG1, LRGUK, LRRC27, LRRC32, LRRC37A3, LRRC4, LRRC49, LRRC66, LRRC70, LRRTM2, LTA, LUM, LY75, LYG1, LYN, LYVE1, MAGI1, MAML3, MAP2, MAP2K6, MAP6, MAPK13, MARCKSL1, MAST4, MDK, MEDAG, MEF2C, MEGF10, MEX3B, MFAP2, MFSD6, MGST2, MMP1, MMP10, MMP11, MMP15, MMP2, MMP28, MMP7, MMRN2, MOBP, MPZ, MRAP2, MS4A6A, MSR1, MSX1, MTSS1, MXD4, MYCN, MYH15, MYL4, MYLK, MYO1B, MYO5C, MYO7A, N4BP3, NALF1, NANOS3, NARF, NCKAP5, NDRG4, NEK10, NFATC2, NHLRC4, NHS, NHSL2, NID2, NIPAL2, NLGN3, NLGN4Y, NLRC3, NLRP12, NLRP14, NOD1, NOS3, NOTCH1, NOTCH4, NOVA2, NPAS3, NPR1, NRARP, NRG2, NRG3, NRP2, NRROS, NTNG2, NUDT4, NUTM2D, NXPH3, OAS1, OAS2, OLFML2A, OR1L8, ORAI3, OVGP1, P2RY1, P4HA3, PALD1, PARP15, PBX1, PBXIP1, PCDH1, PCDH12, PCDH18, PCDH19, PCDHAC2, PCDHB10, PCDHB12, PCDHB13, PCDHB14, PCDHB15, PCDHB16, PCDHB2, PCDHB5, PCDHGA1, PCDHGA10, PCDHGA11, PCDHGA2, PCDHGA3, PCDHGA4, PCDHGA6, PCDHGA7, PCDHGA9, PCDHGB3, PCDHGB6, PCDHGB7, PDE1A, PDE2A, PDE4B, PDE4D, PDE6G, PDGFD, PDK4, PECAM1, PELI2, PGAP4, PGF, PGM2L1, PIEZO2, PIK3C2B, PIK3IP1, PIK3R1, PIK3R3, PIM3, PKD1L1, PLAAT4, PLCB2, PLEKHG1, PLEKHG5, PLEKHO1, PLLP, PLPP3, PLPPR1, PLPPR3, PLVAP, PLXDC2, PLXNB3, PLXND1, PNPLA7, PODN, PODXL, PON3, POU2F2, PPFIBP2, PPM1L, PPP1R16B, PPP1R3C, PPP1R3F, PPP1R9A, PPP2R2C, PRCP, PRDM1, PRG4, PRICKLE2, PROX1, PRR5L, PTPRC, PTPRM, PTPRN2, PXDN, PYCARD, PZP, QPCT, QRICH2, RAB4B, RAET1G, RALA, RALGAPA2, RALGDS, RAMP2, RAPGEF4, RASD1, RASGRP2, RASGRP3, RASSF2, RASSF4, RASSF5, RBMXL2, RBP1, RCAN2, RCBTB2, RCOR2, REEP1, RESF1, RFTN2, RFX8, RGL1, RGS17, RGS7BP, RHOB, RHOJ, RHOU, RNASE1, RNASE6, RND1, RNF122, RNF125, RNF144A, RP1L1, RPH3AL, RPP25, RSPH4A, RTN1, S1PR1, SALL4, SAMD14, SAMD5, SAMD9L, SARM1, SATB1, SCAMP5, SCN3B, SCN9A, SCUBE1, SCUBE3, SEC31B, SELE, SELL, SEMA3G, SEMA4C, SEMA6A, SEMA6C, SERPINE2, SESN3, SETBP1, SGIP1, SGSM1, SH2D3C, SH3PXD2A, SH3TC1, SH3TC2, SHANK3, SHE, SHISA2, SHROOM1, SHROOM2, SIRPB2, SKAP1, SLC12A5, SLC18B1, SLC1A1, SLC22A23, SLC22A4, SLC26A4, SLC26A9, SLC27A3, SLC40A1, SLC44A4, SLC44A5, SLC46A3, SLC5A10, SLC60A1, SLC6A16, SLC7A7, SLC7A8, SLC9A9, SMIM10L2A, SMOC1, SNAI2, SNCAIP, SNX10, SOX17, SOX18, SOX4, SPINK5, SPNS2, SPRY1, SPRY3, SPTA1, SPTB, ST3GAL1, ST3GAL5, ST6GAL1, ST6GALNAC1, ST8SIA2, ST8SIA4, STAB1, STARD8, STAT4, STC1, STK10, STK32B, SULF2, SULT1C4, SVIL, SYCP2, SYT17, SYT7, TBXAS1, TCF15, TCF4, TCF7L1, TCIM, TCN2, TCP11L2, TEAD2, TENM4, TGFBR2, THEM5, THSD4, THSD7A, TIE1, TIMP3, TIPE3, TLR3, TLR6, TM4SF18, TMC1, TMC7, TMCC3, TMEFF2, TMEM121B, TMEM132A, TMEM140, TMEM204, TMEM233, TMEM255B, TMEM26, TMEM273, TMEM35A, TMEM37, TMEM51, TMEM71, TMEM86A, TMOD1, TMOD2, TNFAIP2, TNFRSF10C, TNFRSF11A, TNFRSF14, TNFRSF19, TNFRSF25, TNFRSF9, TNFSF10, TNFSF13, TNFSF15, TP53I11, TP53I3, TP53INP1, TP53INP2, TPBG, TRAF3IP2, TRANK1, TRIB2, TRIL, TSHZ1, TSPAN11, TSPAN12, TSPAN13, TSPAN15, TSPAN18, TSPAN7, TSPAN9, TTC39A, TUBB3, TXLNB, TXNIP, UBA7, UBAP1L, UNC5B, USHBP1, UST, VASH1, VAV3, VGLL4, VIP, VIPR1, VSIG1, VWA5A, VWCE, VWF, WFS1, WNT9A, WSB1, XAF1, XYLT1, YPEL3, ZDHHC14, ZFTA, ZNF114, ZNF117, ZNF33B, ZNF366, ZNF423, ZNF436, ZNF467, ZNF521, ZNF608, ZNF711, ZNF750, ZNF792, ZNF860, ZSCAN31, ZSWIM5
Column: 42255_2022_584_MOESM3_ESM.xlsx-YAP_S127A_downregulated-Ensembl_gene
Caption: Differentially expressed genes in HUVECs expressing YAPS127A and TAZS89A (n = 3 independent samples). The Wald test was used to calculate P values

Genes (876): A2M, ABCA1, ABCA6, ABCA8, ABCA9, ABCC5, ABCG1, ABCG2, ABLIM1, ABTB3, ACACB, ACE, ACER2, ACKR3, ACP5, ACSL5, ACSM3, ADA2, ADAM19, ADAMTS4, ADAMTS7, ADAMTS9, ADCY4, ADD3, ADGRB1, ADGRF5, ADGRL2, AFAP1L1, AFAP1L2, AKAP13, AKR1C3, ALDH5A1, ALPK3, AMPD3, ANGPT2, ANGPTL1, ANGPTL2, ANGPTL4, ANKRD6, ANO2, ANTXR2, APBA1, APOD, APOL1, APOL3, APOL4, AQP1, AQP3, ARHGAP27, ARHGAP28, ARHGAP42, ARHGAP6, ARHGEF17, ARHGEF3, ARHGEF37, ARHGEF6, ARL11, ARL4A, ARMH4, ARRB1, ASAH1, ASB16, ASB9, ASPHD2, ASXL3, ATG9B, ATL1, ATOSA, ATP2B4, ATP8A1, AXIN2, B3GALT4, B3GNT7, B3GNT9, BAALC, BACH2, BCHE, BCL11A, BCL11B, BCL2L11, BCL6B, BMERB1, BMF, BTG1, BTG2, C14orf132, C15orf62, C1QTNF1, C1QTNF6, C1orf54, C20orf204, C2CD4A, C2CD4B, C2orf66, C3AR1, C3orf70, C6orf141, CA8, CABCOCO1, CACFD1, CALCRL, CALHM2, CAPN11, CAPS, CARD14, CARD9, CARMIL1, CAVIN4, CBX2, CCDC102B, CCDC178, CCDC30, CCDC40, CCL14, CCL23, CCM2L, CCNJ, CCRL2, CD109, CD200, CD276, CD34, CD36, CD37, CD38, CD40, CD82, CD93, CDC42EP3, CDH12, CDH13, CDO1, CEACAM1, CEACAM21, CEL, CELSR1, CEMIP, CEP68, CETP, CFI, CFP, CHGB, CHRNA1, CHST1, CHST15, CHST2, CHST7, CLCA2, CLDN23, CLDN5, CLDN7, CLEC2B, CLEC4M, CLIC2, CLSTN3, CLU, CMPK2, CMTM3, CNTNAP3, COL10A1, COL11A2, COL17A1, COL21A1, COL24A1, COL3A1, COL4A1, COL4A2, COL4A5, COL4A6, COL7A1, COLQ, CORO2B, CPAMD8, CPM, CPNE5, CRACR2B, CREB3L1, CREG2, CSF3, CSGALNACT1, CSN1S1, CTHRC1, CTSK, CTSS, CUBN, CX3CL1, CXADR, CXCL11, CXCL16, CXCR4, CYB561, CYP46A1, CYP4X1, CYRIA, CYYR1, DACH1, DAGLA, DAPK2, DCLK1, DENND2B, DENND6B, DEPP1, DIPK2B, DIXDC1, DLK2, DLL1, DLL4, DMPK, DMTN, DNAAF11, DNAAF3, DNAAF4, DNAH12, DNAH8, DOC2B, DOCK4, DOK3, DPEP1, DRAXIN, DUSP4, DYNLT5, DYRK1B, DYSF, EBF1, EBI3, ECM1, EDA, EDNRB, EFCC1, EFNA1, EFNA4, EFNB1, EFNB2, EFNB3, EGLN2, EGLN3, EHD3, ELFN1, ELK3, ELMO1, ELMOD1, EMCN, EMILIN1, ENPP2, ENTPD1, ENTREP1, EPB41L5, EPHB1, EPHB4, EPHX4, ERICH5, ERP27, ERV3-1, ESR2, EXOC3L1, EXOC3L2, F11R, F2RL3, F3, FABP4, FABP5, FAM110D, FAM124B, FAM167B, FAM171A2, FAM171B, FAM229A, FAM78A, FAM89A, FANK1, FAS, FAXDC2, FBN1, FBXO2, FBXO39, FBXO44, FCER1G, FEM1A, FER1L6, FGF16, FILIP1, FLT1, FLT4, FLVCR2, FMNL1, FMNL3, FOLH1, FREM1, FRMD3, FRY, FZD3, FZD8, GAB1, GABRP, GARIN1A, GAS2, GASK1B, GBP2, GBP4, GCOM1, GDF3, GDPD5, GIMAP1, GIMAP2, GIMAP4, GIMAP5, GIMAP6, GIMAP7, GIMAP8, GIPC3, GJA4, GMFG, GNA14, GNG11, GNG2, GP6, GPAT3, GPER1, GPR143, GPR153, GPR160, GPR85, GPRIN3, GRAMD1B, GRAMD2B, GRAP, GRK5, GSN, GUCY1A1, GUCY1B1, GYPC, H2AC6, H2BC11, H2BC5, H3C6, H4C8, HAP1, HAPLN3, HAS3, HCN3, HEPH, HERC5, HERC6, HES2, HEY1, HGF, HHAT, HHIPL1, HIC1, HID1, HIVEP2, HLX, HMCN1, HNMT, HS3ST1, HS6ST3, HSPG2, HTRA3, HYAL2, IER3, IFI27, IFI44L, IFI6, IFIH1, IFIT1, IFIT2, IFIT3, IGFBP4, IL16, IL17RE, IL1A, IL1R1, IL32, IL33, IL3RA, IL6R, IMPG2, INHBB, INKA1, INPP5D, INPP5J, INSR, IRAG1, IRAK2, IRF7, IRF9, ISG15, ISG20, ITGA10, ITGA11, ITGA8, ITGAX, ITPKB, JAG1, JAK3, JAM2, JCAD, JPH3, JUP, KALRN, KANK3, KCNC3, KCNC4, KCND1, KCNJ15, KCNJ16, KCNMB4, KCNN1, KCNN3, KCTD12, KCTD15, KDM6B, KDR, KIAA0040, KIAA1217, KIAA1671, KIF19, KIF26A, KIF26B, KIF4B, KIT, KLHDC8B, KLHL24, KLHL3, KLHL6, KLRG1, LAPTM5, LAT2, LAYN, LBH, LDB2, LDLRAD2, LDLRAD4, LFNG, LGALS9, LHX6, LIF, LIFR, LIMCH1, LIMD2, LIMK2, LIMS1, LIN7A, LIPG, LMO2, LMOD3, LMTK1, LNX1, LOC400499, LONRF3, LPAR6, LRCH1, LRG1, LRRC32, LRRC37A3, LRRC4, LRRC66, LRRC70, LRRTM2, LTA, LUM, LY75, LYN, LYVE1, MAGI1, MAML3, MAN1C1, MAP6, MAPK11, MAPK13, MARCKSL1, MEF2C, MEGF10, MEX3B, MFAP2, MFSD6, MGST2, MIXL1, MMP1, MMP10, MMP11, MMP15, MMP16, MMP25, MMP28, MMP7, MMRN1, MMRN2, MPZL3, MRAP2, MS4A6A, MSR1, MTSS1, MX1, MYH15, MYL4, MYLK, MYO1B, MYO5B, MYO5C, MYO7A, MYOM1, MYZAP, N4BP2L1, N4BP3, NALF1, NBEA, NDRG4, NEIL1, NEK10, NFATC2, NHLRC4, NHSL2, NID2, NIPAL2, NLGN3, NLGN4Y, NLRP12, NLRP14, NME5, NOS3, NOSTRIN, NOTCH1, NOTCH4, NPAS3, NPR1, NPTX2, NPTXR, NRG2, NRG3, NRP1, NRP2, NRROS, NTNG2, NUDT4, NXPH3, OAS1, OAS2, OLFML2A, OLFML2B, OR1L8, OVGP1, P2RY1, PALD1, PARP15, PBX1, PBXIP1, PCDH12, PCDH18, PCDH19, PCDHAC2, PCDHB10, PCDHB13, PCDHB14, PCDHB15, PCDHB16, PCDHB2, PCDHB5, PCDHB7, PCDHGA1, PCDHGA10, PCDHGA2, PCDHGA3, PCDHGA4, PCDHGA6, PCDHGA7, PCDHGB3, PCDHGB6, PCDHGB7, PDE1A, PDE2A, PDE4B, PDE6G, PDGFD, PDK4, PECAM1, PELI2, PGAP4, PGF, PHEX, PIEZO2, PIK3C2B, PIK3IP1, PIK3R1, PIK3R3, PIM3, PKD1L1, PLA2G4A, PLA2R1, PLAAT4, PLEKHG1, PLEKHG5, PLEKHH1, PLLP, PLPP3, PLPPR1, PLVAP, PLXDC2, PLXNB3, PLXND1, PNPLA7, PODN, PODXL, PON3, PPFIBP2, PPM1L, PPP1R16B, PPP1R3C, PPP1R3F, PPP1R9A, PPP2R2C, PRCP, PRDM1, PRDM8, PRG4, PRICKLE2, PRND, PROS1, PROX1, PRR5L, PRRG2, PSMB9, PTGS2, PTPN7, PTPRC, PTPRD, PTPRM, PTPRN2, PXDN, PZP, QPCT, QRICH2, RAB27B, RAB38, RAB9B, RAET1G, RALA, RALGAPA2, RALGDS, RAMP2, RAPGEF4, RASGRP2, RASGRP3, RASSF2, RASSF4, RASSF5, RBM14-RBM4, RBM24, RBMXL2, RBP1, RCAN2, RCBTB2, REEP1, RESF1, RFTN2, RFX8, RGL1, RGS17, RGS7BP, RHOJ, RHOU, RHPN1, RNASE1, RNASE6, RNASEL, RND1, RNF122, RNF125, RNF144A, RNF182, RP1L1, RPH3AL, RPP25, RRAGB, RTN1, S100A1, S1PR2, SAMD14, SAMD5, SAMD9L, SARM1, SATB1, SBK1, SCN3B, SCN9A, SCUBE1, SCUBE2, SCUBE3, SEC31B, SELE, SELL, SEMA3G, SEMA4C, SEMA6A, SEMA6C, SERPINB2, SERPIND1, SERPINE2, SESN3, SETBP1, SGSM1, SH2D3C, SH3PXD2A, SH3TC2, SHANK3, SHE, SHF, SHISA2, SHROOM2, SIRPB2, SLC16A2, SLC16A9, SLC18B1, SLC1A1, SLC22A23, SLC22A4, SLC25A45, SLC27A3, SLC29A3, SLC30A3, SLC39A1, SLC40A1, SLC44A3, SLC44A4, SLC46A3, SLC49A3, SLC4A3, SLC5A10, SLC5A4, SLC6A16, SLC7A7, SLC7A8, SLC9A9, SMIM10L2A, SMOC1, SMPDL3A, SNCAIP, SOX13, SOX17, SOX18, SOX4, SPACDR, SPATA12, SPATA31H1, SPEG, SPINK5, SPMIP1, SPNS2, SPRY1, SPRY3, SPTA1, SPTB, SPTBN5, SSBP2, ST3GAL1, ST3GAL5, ST6GAL1, ST6GALNAC1, ST8SIA2, ST8SIA4, STARD8, STAT4, STC1, STK10, SULT1C4, SVIL, SYCP2, SYNPO2, SYT14, SYT17, SYT3, SYT7, TBXAS1, TCF15, TCF4, TCN2, TCP11L2, TDRD10, TEK, TENM4, TET1, TFF3, TFPI, TGFB3, TGFBR2, THEM5, THSD4, THSD7A, TIMP3, TIPE3, TLR1, TLR6, TM4SF18, TMC1, TMC7, TMCC3, TMEFF2, TMEM121B, TMEM140, TMEM150C, TMEM156, TMEM204, TMEM255B, TMEM26, TMEM273, TMEM35A, TMEM37, TMEM51, TMEM71, TMEM86A, TMOD1, TMOD2, TNFAIP2, TNFRSF10C, TNFRSF11A, TNFRSF14, TNFRSF25, TNFRSF9, TNFSF10, TP53I11, TP53I3, TP53INP1, TP53INP2, TPBG, TRANK1, TRIL, TRIM2, TSHZ1, TSPAN11, TSPAN12, TSPAN13, TSPAN15, TSPAN18, TSPAN7, TSPAN9, TTC39A, TUBB3, TXLNB, TXNIP, UBA7, UBAP1L, UBTD1, UNC5B, USHBP1, UST, VASH1, VAT1L, VAV3, VGLL4, VIP, VIPR1, VWA5A, VWCE, WFS1, WNT9A, WSB1, XAF1, XYLT1, ZDHHC14, ZDHHC23, ZFHX2, ZFTA, ZMYND15, ZNF114, ZNF235, ZNF33B, ZNF345, ZNF366, ZNF423, ZNF436, ZNF467, ZNF521, ZNF750, ZNF792, ZNF860, ZSWIM5
Column: 42255_2022_584_MOESM3_ESM.xlsx-TAZ_S89A_downregulated-Ensembl_gene_ID
Caption: Differentially expressed genes in HUVECs expressing YAPS127A and TAZS89A (n = 3 independent samples). The Wald test was used to calculate P values

Genes (876): A2M, ABCA1, ABCA6, ABCA8, ABCA9, ABCC5, ABCG1, ABCG2, ABLIM1, ABTB3, ACACB, ACE, ACER2, ACKR3, ACP5, ACSL5, ACSM3, ADA2, ADAM19, ADAMTS4, ADAMTS7, ADAMTS9, ADCY4, ADD3, ADGRB1, ADGRF5, ADGRL2, AFAP1L1, AFAP1L2, AKAP13, AKR1C3, ALDH5A1, ALPK3, AMPD3, ANGPT2, ANGPTL1, ANGPTL2, ANGPTL4, ANKRD6, ANO2, ANTXR2, APBA1, APOD, APOL1, APOL3, APOL4, AQP1, AQP3, ARHGAP27, ARHGAP28, ARHGAP42, ARHGAP6, ARHGEF17, ARHGEF3, ARHGEF37, ARHGEF6, ARL11, ARL4A, ARMH4, ARRB1, ASAH1, ASB16, ASB9, ASPHD2, ASXL3, ATG9B, ATL1, ATOSA, ATP2B4, ATP8A1, AXIN2, B3GALT4, B3GNT7, B3GNT9, BAALC, BACH2, BCHE, BCL11A, BCL11B, BCL2L11, BCL6B, BMERB1, BMF, BTG1, BTG2, C14orf132, C15orf62, C1QTNF1, C1QTNF6, C1orf54, C20orf204, C2CD4A, C2CD4B, C2orf66, C3AR1, C3orf70, C6orf141, CA8, CABCOCO1, CACFD1, CALCRL, CALHM2, CAPN11, CAPS, CARD14, CARD9, CARMIL1, CAVIN4, CBX2, CCDC102B, CCDC178, CCDC30, CCDC40, CCL14, CCL23, CCM2L, CCNJ, CCRL2, CD109, CD200, CD276, CD34, CD36, CD37, CD38, CD40, CD82, CD93, CDC42EP3, CDH12, CDH13, CDO1, CEACAM1, CEACAM21, CEL, CELSR1, CEMIP, CEP68, CETP, CFI, CFP, CHGB, CHRNA1, CHST1, CHST15, CHST2, CHST7, CLCA2, CLDN23, CLDN5, CLDN7, CLEC2B, CLEC4M, CLIC2, CLSTN3, CLU, CMPK2, CMTM3, CNTNAP3, COL10A1, COL11A2, COL17A1, COL21A1, COL24A1, COL3A1, COL4A1, COL4A2, COL4A5, COL4A6, COL7A1, COLQ, CORO2B, CPAMD8, CPM, CPNE5, CRACR2B, CREB3L1, CREG2, CSF3, CSGALNACT1, CSN1S1, CTHRC1, CTSK, CTSS, CUBN, CX3CL1, CXADR, CXCL11, CXCL16, CXCR4, CYB561, CYP46A1, CYP4X1, CYRIA, CYYR1, DACH1, DAGLA, DAPK2, DCLK1, DENND2B, DENND6B, DEPP1, DIPK2B, DIXDC1, DLK2, DLL1, DLL4, DMPK, DMTN, DNAAF11, DNAAF3, DNAAF4, DNAH12, DNAH8, DOC2B, DOCK4, DOK3, DPEP1, DRAXIN, DUSP4, DYNLT5, DYRK1B, DYSF, EBF1, EBI3, ECM1, EDA, EDNRB, EFCC1, EFNA1, EFNA4, EFNB1, EFNB2, EFNB3, EGLN2, EGLN3, EHD3, ELFN1, ELK3, ELMO1, ELMOD1, EMCN, EMILIN1, ENPP2, ENTPD1, ENTREP1, EPB41L5, EPHB1, EPHB4, EPHX4, ERICH5, ERP27, ERV3-1, ESR2, EXOC3L1, EXOC3L2, F11R, F2RL3, F3, FABP4, FABP5, FAM110D, FAM124B, FAM167B, FAM171A2, FAM171B, FAM229A, FAM78A, FAM89A, FANK1, FAS, FAXDC2, FBN1, FBXO2, FBXO39, FBXO44, FCER1G, FEM1A, FER1L6, FGF16, FILIP1, FLT1, FLT4, FLVCR2, FMNL1, FMNL3, FOLH1, FREM1, FRMD3, FRY, FZD3, FZD8, GAB1, GABRP, GARIN1A, GAS2, GASK1B, GBP2, GBP4, GCOM1, GDF3, GDPD5, GIMAP1, GIMAP2, GIMAP4, GIMAP5, GIMAP6, GIMAP7, GIMAP8, GIPC3, GJA4, GMFG, GNA14, GNG11, GNG2, GP6, GPAT3, GPER1, GPR143, GPR153, GPR160, GPR85, GPRIN3, GRAMD1B, GRAMD2B, GRAP, GRK5, GSN, GUCY1A1, GUCY1B1, GYPC, H2AC6, H2BC11, H2BC5, H3C6, H4C8, HAP1, HAPLN3, HAS3, HCN3, HEPH, HERC5, HERC6, HES2, HEY1, HGF, HHAT, HHIPL1, HIC1, HID1, HIVEP2, HLX, HMCN1, HNMT, HS3ST1, HS6ST3, HSPG2, HTRA3, HYAL2, IER3, IFI27, IFI44L, IFI6, IFIH1, IFIT1, IFIT2, IFIT3, IGFBP4, IL16, IL17RE, IL1A, IL1R1, IL32, IL33, IL3RA, IL6R, IMPG2, INHBB, INKA1, INPP5D, INPP5J, INSR, IRAG1, IRAK2, IRF7, IRF9, ISG15, ISG20, ITGA10, ITGA11, ITGA8, ITGAX, ITPKB, JAG1, JAK3, JAM2, JCAD, JPH3, JUP, KALRN, KANK3, KCNC3, KCNC4, KCND1, KCNJ15, KCNJ16, KCNMB4, KCNN1, KCNN3, KCTD12, KCTD15, KDM6B, KDR, KIAA0040, KIAA1217, KIAA1671, KIF19, KIF26A, KIF26B, KIF4B, KIT, KLHDC8B, KLHL24, KLHL3, KLHL6, KLRG1, LAPTM5, LAT2, LAYN, LBH, LDB2, LDLRAD2, LDLRAD4, LFNG, LGALS9, LHX6, LIF, LIFR, LIMCH1, LIMD2, LIMK2, LIMS1, LIN7A, LIPG, LMO2, LMOD3, LMTK1, LNX1, LONRF3, LPAR6, LRCH1, LRG1, LRRC32, LRRC37A3, LRRC4, LRRC66, LRRC70, LRRTM2, LTA, LUM, LY75, LYN, LYVE1, MAGI1, MAML3, MAN1C1, MAP6, MAPK11, MAPK13, MARCKSL1, MEF2C, MEGF10, MEX3B, MFAP2, MFSD6, MGST2, MIXL1, MMP1, MMP10, MMP11, MMP15, MMP16, MMP25, MMP28, MMP7, MMRN1, MMRN2, MPZL3, MRAP2, MS4A6A, MSR1, MTSS1, MX1, MYH15, MYL4, MYLK, MYO1B, MYO5B, MYO5C, MYO7A, MYOM1, MYZAP, N4BP2L1, N4BP3, NALF1, NBEA, NDRG4, NEIL1, NEK10, NFATC2, NHLRC4, NHSL2, NID2, NIPAL2, NLGN3, NLGN4Y, NLRP12, NLRP14, NME5, NOS3, NOSTRIN, NOTCH1, NOTCH4, NPAS3, NPR1, NPTX2, NPTXR, NRG2, NRG3, NRP1, NRP2, NRROS, NTNG2, NUDT4, NXPH3, OAS1, OAS2, OLFML2A, OLFML2B, OR1L8, OVGP1, P2RY1, PALD1, PARP15, PBX1, PBXIP1, PCDH12, PCDH18, PCDH19, PCDHAC2, PCDHB10, PCDHB13, PCDHB14, PCDHB15, PCDHB16, PCDHB2, PCDHB5, PCDHB7, PCDHGA1, PCDHGA10, PCDHGA2, PCDHGA3, PCDHGA4, PCDHGA6, PCDHGA7, PCDHGB3, PCDHGB6, PCDHGB7, PDE1A, PDE2A, PDE4B, PDE6G, PDGFD, PDK4, PECAM1, PELI2, PGAP4, PGF, PHEX, PIEZO2, PIK3C2B, PIK3IP1, PIK3R1, PIK3R3, PIM3, PKD1L1, PLA2G4A, PLA2R1, PLAAT4, PLEKHG1, PLEKHG5, PLEKHH1, PLLP, PLPP3, PLPPR1, PLVAP, PLXDC2, PLXNB3, PLXND1, PNPLA7, PODN, PODXL, PON3, PPFIBP2, PPM1L, PPP1R16B, PPP1R3C, PPP1R3F, PPP1R9A, PPP2R2C, PRCP, PRDM1, PRDM8, PRG4, PRICKLE2, PRND, PROS1, PROX1, PRR5L, PRRG2, PSMB9, PTGS2, PTPN7, PTPRC, PTPRD, PTPRM, PTPRN2, PXDN, PZP, QPCT, QRICH2, RAB27B, RAB38, RAB9B, RAET1G, RALA, RALGAPA2, RALGDS, RAMP2, RAPGEF4, RASGRP2, RASGRP3, RASSF2, RASSF4, RASSF5, RBM14-RBM4, RBM24, RBMXL2, RBP1, RCAN2, RCBTB2, REEP1, RESF1, RFTN2, RFX8, RGL1, RGS17, RGS7BP, RHOJ, RHOU, RHPN1, RNASE1, RNASE6, RNASEL, RND1, RNF122, RNF125, RNF144A, RNF182, RP1L1, RPH3AL, RPP25, RRAGB, RTN1, S100A1, S1PR2, SAMD14, SAMD5, SAMD9L, SARM1, SATB1, SBK1, SCN3B, SCN9A, SCUBE1, SCUBE2, SCUBE3, SEC31B, SELE, SELL, SEMA3G, SEMA4C, SEMA6A, SEMA6C, SERPINB2, SERPIND1, SERPINE2, SESN3, SETBP1, SGSM1, SH2D3C, SH3PXD2A, SH3TC2, SHANK3, SHE, SHF, SHISA2, SHROOM2, SIRPB2, SLC16A2, SLC16A9, SLC18B1, SLC1A1, SLC22A23, SLC22A4, SLC25A45, SLC27A3, SLC29A3, SLC30A3, SLC39A1, SLC40A1, SLC44A3, SLC44A4, SLC46A3, SLC49A3, SLC4A3, SLC5A10, SLC5A4, SLC6A16, SLC7A7, SLC7A8, SLC9A9, SMIM10L2A, SMOC1, SMPDL3A, SNCAIP, SOX13, SOX17, SOX18, SOX4, SPACDR, SPATA12, SPATA31H1, SPEG, SPINK5, SPMIP1, SPNS2, SPRY1, SPRY3, SPTA1, SPTB, SPTBN5, SSBP2, ST3GAL1, ST3GAL5, ST6GAL1, ST6GALNAC1, ST8SIA2, ST8SIA4, STARD8, STAT4, STC1, STK10, SULT1C4, SVIL, SYCP2, SYNPO2, SYT14, SYT17, SYT3, SYT7, TBXAS1, TCF15, TCF4, TCN2, TCP11L2, TDRD10, TEK, TENM4, TET1, TFF3, TFPI, TGFB3, TGFBR2, THEM5, THSD4, THSD7A, TIMP3, TIPE3, TLR1, TLR6, TM4SF18, TMC1, TMC7, TMCC3, TMEFF2, TMEM121B, TMEM140, TMEM150C, TMEM156, TMEM204, TMEM255B, TMEM26, TMEM273, TMEM35A, TMEM37, TMEM51, TMEM71, TMEM86A, TMOD1, TMOD2, TNFAIP2, TNFRSF10C, TNFRSF11A, TNFRSF14, TNFRSF25, TNFRSF9, TNFSF10, TP53I11, TP53I3, TP53INP1, TP53INP2, TPBG, TRANK1, TRIL, TRIM2, TSHZ1, TSPAN11, TSPAN12, TSPAN13, TSPAN15, TSPAN18, TSPAN7, TSPAN9, TTC39A, TUBB3, TXLNB, TXNIP, UBA7, UBAP1L, UBTD1, UNC5B, USHBP1, UST, VASH1, VAT1L, VAV3, VGLL4, VIP, VIPR1, VWA5A, VWCE, WFS1, WNT9A, WSB1, XAF1, XYLT1, ZDHHC14, ZDHHC23, ZFHX2, ZFTA, ZMYND15, ZNF114, ZNF117, ZNF235, ZNF33B, ZNF345, ZNF366, ZNF423, ZNF436, ZNF467, ZNF521, ZNF750, ZNF792, ZNF860, ZSWIM5
Column: 42255_2022_584_MOESM3_ESM.xlsx-TAZ_S89A_downregulated-Ensembl_gene
Caption: Differentially expressed genes in HUVECs expressing YAPS127A and TAZS89A (n = 3 independent samples). The Wald test was used to calculate P values

Genes (24): ANKRD1, AXL, COL8A1, NHERF1, SLC15A4, SLC16A12, SLC16A7, SLC19A2, SLC1A4, SLC1A5, SLC25A40, SLC35G2, SLC38A1, SLC38A5, SLC39A14, SLC3A2, SLC6A9, SLC7A1, SLC7A11, SLC7A14, SLC7A2, SLC7A5, SLC8A1, SLCO4A1
Column: 42255_2022_584_MOESM4_ESM.xlsx-Sheet1-Gene_Name
Caption: Genomic localization of YAP, TAZ and TEAD1 binding sites at the genomic loci of YAP/TAZ-regulated genes

Genes (76): AFAP1, AHSA1, AMOT, AMOTL1, AMOTL2, CCN2, CD63, CDC20, COL18A1, CRIM1, EFEMP1, EIF4G1, FADS3, FBXW11, HSPA1A, HSPA5, HSPA8, HSPH1, IQGAP3, JCAD, LATS1, LATS2, LIN7C, LOX, MCM4, MEST, MPDZ, MVP, MYCT1, NDFIP1, NF2, NHERF2, NOP16, PALS1, PARP4, PDLIM5, PIP, PKP2, PLSCR4, PSMA1, PSMC3, PSMC4, PTPN14, RAPGEF2, RASSF8, RPA3, SDCBP, SMARCC1, SMARCC2, SPART, SQSTM1, SRPK1, TEAD4, TJP1, TJP2, TMCO1, TP53BP2, TPM1, TRAF4, TRIOBP, TRMT112, TTYH3, UACA, UGCG, WBP2, WWC2, WWC3, WWP2, YAP1, YWHAB, YWHAE, YWHAG, YWHAH, YWHAQ, YWHAZ, ZDHHC13
Column: 42255_2022_584_MOESM2_ESM.xlsx-YAP_S127A_interactome-Gene_name
Caption: TAZ can interact with various transcription factors to control the expression of their target genes**1**  Proteins interacting with YAPS127A and TAZS89A in HUVECs (n = 3 independent samples). A two-tailed unpaired t-test was used to calculate P values

Genes (76): AFAP1, AMOT, AMOTL1, AMOTL2, ATP6V0A2, BLOC1S2, CCN2, CDC20, CLDN11, CRIM1, CUL1, DDX47, DHX37, DIAPH3, EEF1B2, EFEMP1, FBXW11, GPRC5A, HSPA8, HSPH1, IQGAP3, KIF11, KIF2C, KRT18, LATS1, LIN7C, LOX, LOXL2, MAT2A, MGARP, MPDZ, MYH9, MYL1, MYL12A, NCBP2AS2, NF2, NHERF2, NOL9, NOP53, OBI1, PALS1, PDLIM5, PFN1, PKP2, PLK1, PLSCR4, POP7, PTDSS1, RBBP5, RBM8A, REPIN1, RPA3, RPS27, S100A10, SKP1, SLIRP, SMN1, SNRPD2, TAF4, TEAD2, TEAD4, TJP2, TMCO1, TNRC6B, TP53BP2, TPM1, TPM3, TRMT112, UGCG, WBP2, WWTR1, YWHAE, YWHAG, YWHAH, YWHAQ, YWHAZ
Column: 42255_2022_584_MOESM2_ESM.xlsx-TAZ_S89A_interactome-Gene_name

Paper: PMC9236904 (part 2 of 2)
